Gene lists read by software from the paper's tables and supplementary files (Rummagene). Names were converted to human gene symbols, whatever the organism studied; row order is not kept.

Genes (66): ACTB, ANKRD11, ASNS, ATP6V1B2, CACNA1E, CCND2, CDKL5, CHD2, COL4A1, COL4A2, CYFIP2, CYP27A1, DHX30, DNM1, DNM1L, EXTL3, FOXG1, GFAP, GNAO1, GNAQ, GPHN, GRIA4, GRIN2B, INPP4A, KCNB1, KCNQ2, KIF5C, MAST1, MBOAT7, MECP2, MYT1L, NAA10, NARS2, NEXMIF, NKX6-2, NSD1, OFD1, PACS1, PAK1, PCDH19, PIGU, PLPBP, PNKP, POLG, POMT1, PRRT2, PTEN, RARS1, RARS2, RPIA, SCN1A, SCN8A, SHANK2, SLC12A9, SLC6A1, SON, STXBP1, SYN1, SYNGAP1, THOC2, TRIO, TUBA1A, WDFY3, WDR45, WWOX, ZEB2
Column: EPI4-9999-0-s001.xlsx-Suppl_Tab1_All_data-Gene_symbol

Paper: PMC13633575
